Paper: PMC2636576
Source: Rummagene, which extracts columns of genes from supplementary tables. Genes are given as human symbols even where the study used another organism, and not in the table's order.

Column: v1.xml-Table_2-Unnamed_0
Genes (6): PRF1 GZMB CX3CR1 PAM SPON2 IL2RB

Column: v1.xml-Table_3-Gene_Name
Genes (28): GZMB ITGB2 GZMM CCL5 IL2RB TGFBR3 KLRF1 KLRD1 KIR3DL1 KIR2DS5 CTSW NKG7 NFATC2 KIR3DL2 KIR2DL1 KIR2DL5A KIR2DL2 CX3CR1 PDGFD PRF1 KIR3DL3 PTGDR GZMH KIR2DS2 CCL4 KIR2DL3 TBX21 CD160
